Paper: PMC2712480 (part 1 of 2)
Source: Rummagene, which extracts columns of genes from supplementary tables. Genes are given as human symbols even where the study used another organism, and not in the table's order.

Column: 1755-8794-2-34-S3.xls-Differentially_expressed_genes-Gene
Caption: RNA was isolated from Round5 and parental (Round0) cells, labeled and hybridized to Human U1**3**  Additional file 3Differentially expressed genes and probes in Round5 vs. parental A2780 cells. The table lists all 2322 significantly differentially expressed genes, sorted by their average fold-changes, in Round5 vs. parental A2780 cells  Click here for file
Genes (2064): SCML1, RANBP1, SARM1, ULK2, JAGN1, CDK14, NEO1, PTPN21, VPS33B, GSTM4, CENPU, MUC15, PDHA1, FAHD2A, VPS45, INTS6L, C1orf21, RECQL4, CETN2, PEX13, RFC4, SOX4, RARA, ZNRF2, ASCC3, MAP9, SERPINB1, IRAK1, ERBB3, TPP2, ASPH, GRPEL1, RINT1, GPR137B, TRPV4, DDB2, SCARB1, RC3H2, TFDP1, GDF15, PDE4D, MRPL35, NUP210L, EIF2A, TIA1, DLAT, SAMD13, MTURN, GPR157, CFAP300, FDPS, PHLDB2, PDGFC, THOC2, POMP, LSM3, IDH3G, POSTN, PAFAH2, PIK3R3, CCND2, BBS7, DET1, MACO1, MEF2C, PPFIA2, PDCD2, CAMKMT, FLRT2, TMEM88, SNRPA1, OLFML3, CALM1, DIAPH3, MAGI2, MYC, SSRP1, TSPAN8, TOMM20, PWWP2B, ACAP3, ATM, RPL28, NIPAL3, EWSR1, TBCD, FAM13B, EFTUD2, FOXA1, CHRNA5, MPRIP, PRRX1, CELF1, DDX10, MTFR2, RANBP2, CHST11, ARHGEF9, CDON, ARMC8, DLGAP5, PTPDC1, TPP1, MMP10, PCNX2, SLC27A3, PPP3R1, CDC42, SPATA7, ADPRM, CNOT9, ZDHHC23, CLEC16A, BCAP31, FIGNL1, DTD2, SSR4, BUB1, TMPRSS15, DAP3, COX7A2L, KLHDC4, BEND6, CITED2, EPB41L4A, UBXN8, EOLA1, NPFFR2, ZNF226, OPA1, ZNF285, PDLIM7, DNM1L, GPR160, POLR2G, TPBG, NCAPH, PIMREG, TJP2, EIF2B1, SRPX, RAD54L, MYBL1, MAL2, TM4SF18, UNC119, MPHOSPH6, EIF2S3, CRBN, RSL1D1, MCAM, NT5DC2, CPT1B, TRIB2, SCP2, ATP2B4, TFDP2, CDC6, LAMA2, POLD4, SHCBP1, FGF13, PRMT3, NES, FNDC5, GORAB, WDR4, E2F7, RPL13, CRISPLD1, TIMP2, UBE2Q1, CCNQ, EIF5A, GPR161, MYOC, RNF138, RECK, TMEM158, ROR1, RADX, ZNF112, P4HA2, UTP25, H1-0, SUB1, IFT88, LYAR, SIRT5, FYN, RASL11B, PRR16, EHD1, FAS, ANKRD13A, MANEA, AKAP12, ZSCAN10, GASK1B, NBEAL1, HOXA9, MAPK10, GALNT1, PDSS1, PALLD, PPP2R5C, DEPTOR, VPS13C, LTO1, SFT2D3, AIG1, ADCY1, PGAM1, POLR2A, QPRT, LIFR, ZFP64, BST2, VBP1, GXYLT1, MMP1, ZNF25, HPRT1, NDUFA9, MRPS15, MED13, SRSF4, TMEM222, ZNRF3, DPH5, NDUFS7, NGRN, PLAT, ATP6V0D1, FAM107A, NDUFA12, ZHX1, LMBRD1, TPM2, DLG1, SCHIP1, RRM1, HMGA2, NOVA1, PEG10, ADAM21, TNFRSF19, MUSK, LTAP1, TMEM267, YPEL5, C1D, CTPS1, DEPDC4, TCEA2, HOXC13, CD83, IAPP, UBL4A, MICOS10, GARNL3, RPLP1, IER5, QSOX1, FCGR2C, MCM5, HSD17B14, ZNF581, RACK1, PRKCA, DMAC2L, SLC39A8, MRPL52, SUCLG1, UBE2I, PABPC1, KCNG1, FLNA, AMZ2, ANLN, CXADR, KIAA0319L, PCNA, TMEM17, FKBP1A, ELL, GPR19, TMEM116, PMAIP1, SH3BGRL3, RGS2, PHTF1, TSPAN12, SLC7A1, CNPY2, PRPH, PFKFB4, AURKAIP1, LBR, ZNF654, MRPL13, ATG5, PDE11A, NFKBIZ, BCLAF3, IDE, ZNF138, CD70, TMEM68, MAPKAP1, EPHA2, NTMT1, CYB5B, CLN3, C1orf115, MSH5, EIF4EBP1, KCTD15, TMC4, PHF20, LCT, LGR4, LRRC49, BACE2, CZIB, CEP126, FAM89A, HLCS, BAMBI, OCEL1, ABHD6, KIF14, RARB, TNS3, FOXM1, ZNF146, RANBP9, WDR76, FZD3, CPQ, ETFDH, OTUD1, ELOVL6, HHEX, H2AX, NAA38, PLEKHA3, ARF3, SGCE, TK1, HEXIM1, RPUSD3, STX7, DNAJC9, WDR5B, RPS18, CEP120, PRPF8, SYNE3, RNASEH2A, HERC5, PPARD, BCO2, KIF1B, SEC24D, DCAF11, GSTA1, AGAP1, RRBP1, SERPINI1, RALBP1, DNAAF4, MYL6, ZNF20, ATF5, SEMA3C, KLHL14, COX7B, STUB1, MTMR1, SLC20A2, ENY2, LPXN, NF2, MSRB1, TSC22D1, DSP, COL6A1, GGCX, DHX29, RFC3, SLC75A1, PTOV1, VCL, PCBD2, RPL34, NBN, HSPA14, PCSK6, AGA, MKNK2, HADH, TBC1D24, MRPL19, ANAPC7, CCT7, DDX24, DCAF10, TRPS1, MED31, LGALS3, STC1, EGFR, RHOB, AZI2, APMAP, VCAN, MYEF2, KLHL7, HSPA2, ZFAND3, TIMM9, DNAJA2, CANX, CYB561D2, PCLAF, SANBR, DGAT2, PTPA, SLC25A35, PARP6, EBP, LGALS8, NOP53, ACTA2, PDHB, ABCA5, ATP6V1A, GM2A, SETD6, TMLHE, VAMP8, RAD18, SLC22A15, FYCO1, EFR3B, DOCK5, PTPN2, ASXL3, ZNF397, PEX3, MLLT3, ALYREF, L3MBTL3, ZNF239, LIF, SLC25A27, SDHA, SLC25A51, SIGIRR, KLF4, MCC, SUCLA2, PPP1R15A, PJVK, PIGM, CHMP4C, CKAP2L, MBNL1, PFKP, TNRC6C, TMEM50A, CPT1A, GALNT14, RAP2A, PLAGL1, GLIPR1, ANP32E, LRRC40, MTCH2, PDGFRL, ARMCX3, DCAF5, FLRT3, CYP4V2, CFHR2, ACTR1A, PSMD3, ABRAXAS1, ZNF281, HOXB2, NIPA1, PTGER4, PEBP1, BACE1, WDR45, F2RL1, EIF2AK4, SHROOM3, WSB2, ADD1, CORIN, ZCCHC4, TMEM266, TSLP, CEP72, E2F2, CCR1, COL21A1, LUC7L2, TRAPPC2, IPO11, FOLH1, CHRNA3, SLFN11, USE1, GLRX, TRIB3, SHOX2, H2AC25, ADGRG6, KMT2A, CEBPD, RHBDD1, EDEM2, GCFC2, FDFT1, TCEA1, PSMB3, RLIG1, DKK2, BPGM, RNF4, RBMS1, SERPINF1, BCL3, LSS, PLPP3, NDUFAF5, BTF3L4, ITPRID2, CDC25A, ST3GAL6, PSMC3, CENPK, AP4E1, SLC22A23, TRAM1L1, TNFAIP8, LDOC1, TIGAR, ZNF107, KDELR3, MYCL, PSMD2, AUTS2, ZNF557, FKTN, FERMT1, PPP4R3B, CHRM3, ATP5PO, NPAS2, PPFIA3, PECAM1, ID2, PLXNA3, RPS19, CFAP68, CTR9, RPL10, EXOSC6, SFXN3, UBE3C, DDX19A, JUN, HTR1F, PNISR, ADAM15, MMGT1, CDK5RAP1, AGPS, H2BC12, LRR1, MRC1, MCOLN2, TK2, PEX10, DBI, MTCL1, RNFT2, SVIL, ENO3, PDGFRA, MTCP1, PPA2, HASPIN, BBS10, VPS28, PDK1, NSD2, WIPF1, PPP3CA, KDSR, PARP3, SNRNP48, CNIH4, SENP6, GOLGA1, AK9, RFC5, ACLY, ARMC10, HCST, ERAP1, MEX3C, FYTTD1, ANO3, CDCA2, MMRN2, CAPZB, FMR1, MYCBP, VRK1, CTSL, GGA2, MLH3, ARAP2, IRF2BP2, MSN, SRGAP2, EFNA5, DDR1, NMT1, ADO, LGR5, DCLK1, ATOX1, SLF1, RAB29, CXCR4, BOLA2B, HIVEP2, NRF1, PDIK1L, PMS1, XPNPEP1, TMEM168, SLC16A9, RAD51AP1, KIZ, BPNT2, EXOSC9, PRNP, PSMD13, YRDC, AK2, KRTAP4-7, SACS, MIS18A, FAM53A, MELK, NR2F6, RPS16, ADGRL2, GLCCI1, MTUS1, ZDHHC2, MDH2, SOSTDC1, ZNF555, PKIA, ZNF395, CDK2, ZDHHC21, ERRFI1, GIMAP2, RIOX2, NSDHL, NDUFC1, RBM15B, BCKDHB, GYG1, FGF2, USP53, SLC16A6, PDE4A, CCNE2, MRFAP1L1, TRMT10A, BMP7, IQCK, CIAO1, SUMF1, SESN1, CTSK, TAF5, TUFM, MIPOL1, MGAT4C, HSD17B7, CAMK2D, PGM2, RAB3IP, DNAL1, AKTIP, POLD3, CCR5, SLC25A13, UBE3B, CLDN11, TNIP2, ARPC3, ANXA2, RNH1, IL13RA2, SMARCAL1, AKR1C2, RPL13A, PCMTD1, RTN2, PHF20L1, SLC2A12, FERMT2, SHISA2, ZNF264, IFI30, SMAD3, PTRH2, PGD, SGCG, PLXDC1, GUCY1A1, H3-3B, RAB28, EDNRA, EIF4A1, HEY1, EHD4, NAP1L3, HDAC4, FYRD1, SLC25A21, COPS8, CADM2, NAP1L5, SLC10A4, TACO1, CAST, SEC14L1, HOXA10, BMP5, RBM41, ALCAM, MID1IP1, ANXA3, ELP3, MAP3K5, DNAI4, HNRNPA2B1, UVSSA, MXD1, ZNF449, DPYSL4, TRIB1, ESPL1, RPL22, ATAD2, RAB6B, DDX17, PCSK5, SUPV3L1, CCDC28B, GCAT, SLC27A2, UQCR10, NDUFAF1, PRDX4, LIN28B, LARS2, TSPAN7, STX18, GLUL, TDRKH, ARHGAP5, RPS27, EXOC5, COL11A1, SRSF7, HTRA1, ZNF273, CEP78, BEND7, LRATD2, SRD5A1, CD160, CYLD, ENDOG, LMO2, RHBDD3, SLC1A1, USP32, CAT, USP40, AK1, RBM24, P2RX4, WBP11, FEN1, VAMP7, ATP8A1, HERPUD2, RBX1, RPL15, SLC35B3, HACD1, MBL2, ALG3, MID1, SLC9A6, ANKRD6, COBLL1, ATG3, AREG, GATAD1, ZNF567, GGPS1, RAD54B, DLG3, METTL21A, CCDC178, MRPS28, HMCES, SNCA, ADAMTS10, RGS16, RRP15, ITGA6, PFKL, HARS2, ALPG, TSPAN13, CCT6B, CAMTA1, NCBP3, B4GALT5, CD47, YBEY, EXT2, ZMAT1, TOMM40, MAP7, SLC9A9, RNF150, NFE2L2, UBAP2L, TMEM52, APOLD1, TPI1, CDCA7, COLGALT2, RPS23, PDGFD, SMCHD1, ZNF614, CBFA2T2, FAM171A1, BRD7, NUB1, TDRD3, DIDO1, SIAE, ZNF12, CFH, CLDN23, KANK1, CD226, TRAPPC10, KHNYN, USP4, PCDH7, GEM, RAP2B, HELLS, ESRP1, ALAS1, COPE, DHFR2, HOXA7, COL13A1, MAPK12, VKORC1L1, PRXL2A, CCNB1IP1, IFIH1, ALDH1A1, CCNB2, PHF19, ZNF571, APC, CAND2, EEF1A1, TLE3, LMNA, NCAPG2, THRB, VPS13A, MYL5, ABHD2, HMGCS1, XAGE3, PSMA2, SLC4A8, NEGR1, FAM241A, BUD13, AFTPH, TOPBP1, SLC26A7, MIMS2, TRIM69, PLK4, GABRA5, ASAH1, DCN, TSC22D3, IFI44L, NOMO2, NPM1, VANGL1, LSM14A, S100A10, ADGRL3, CTSB, ISL1, EIF4B, NEK11, NEK2, IFNLR1, NUP93, ALDOC, EIF2S2, GATM, XRCC6, KIF4A, CNN1, MCM2, FBXO16, PWP2, LIPJ, DHCR7, PDCD6, NCAPD3, TBC1D4, ARHGEF28, PLPPR4, E2F8, PCYT2, STARD13, CDCA5, SLC25A11, ITGAV, PRC1, SGCB, MTERF4, DYNC1I2, RPA1, PIGA, FKBP7, ASPM, UBE2D2, HMGN5, KLF2, CSE1L, CS, FHL1, KIAA0232, HMGB3, HAUS3, CXorf38, TENT5C, GDPD1, CNRIP1, KNTC1, SLC7A5, NCOA7, UBE2U, PSMD7, FH, FDCSP, SLC60A1, JPT1, DENND11, CREB3L2, TNFSF13, CAPN3, TOP2A, SEC11C, IDH3B, SMIM7, ZNF277, GAST, C6orf118, FANCI, F8A1, IFIT5, PELI1, EVC, DHCR24, CREG1, PI4K2B, NR1D2, FKBP11, C5, GMNN, PXYLP1, HS2ST1, MYL9, BRINP3, KCNMB4, PI15, LEPROT, ESYT2, EPB41, VAMP4, SH3BP5, ZNF420, POLR1G, PKIB, MACIR, SCFD2, NUSAP1, AP4B1, LGALSL, ATP6V1D, EIF3D, CLPB, DLD, SYDE2, CASP10, TUBB2A, GPR37, HOXA2, TTC17, CNFN, CALD1, MARCKS, NRDC, SRP14, ORC1, CARF, GEMIN8, IL15, OXCT1, LEPR, SMC4, RAP2C, TPM1, ROGDI, NDFIP2, MREG, INTS6, NFYA, IQCH, GFM1, KLF11, KIF2C, ADAMTS20, SLBP, EMD, C1orf53, PSMB6, SP1, ACTN3, SKAP2, RTL8C, FAM135A, MCM6, RGMB, FAM162A, NDUFA2, RPL39L, OCLN, SLC2A13, COL6A3, CFL2, SEMA3E, GTSE1, HS6ST1, TAF1D, IGFBP3, CXXC4, SMC1A, CD36, ZBTB41, AURKA, SAMD14, SNRPD3, PPP2R2A, SLC29A3, DNAAF2, ANKRD11, G6PD, KLHL28, PAICS, SEMA6D, GUCY1B1, QDPR, TM7SF3, LGTN, KLF6, LUM, MDGA2, MED6, PPP1R9A, LOXL2, ANKRD23, C14orf132, STXBP4, GBE1, UBIAD1, PCDHA9, MTAP, SEC23B, EI24, HPS3, AGBL2, ARID2, KPNA2, CDNF, MMAA, ROBO2, BTG1, MOXD1, HLA-DRB1, LIG1, ACTG2, PROSER2, HS6ST2, DSN1, MRPS22, CDCA7L, CDH10, IDI1, NDUFC2, CD99L2, DZANK1, HAS3, SLC44A2, SWT1, MKLN1, LIPT1, EEA1, RTN1, AGPAT5, CCPG1, YBX1, MICA, DGKQ, DHFR, F2R, GSTA4, ERN1, SLC30A1, SKA2, NIPBL, UGGT2, FRMD4A, EPB41L2, PPM1K, PDE4B, SLC37A4, PITX2, TALDO1, CFAP46, ZNF721, ARHGEF10, ITPR1, ATOSA, PPP1R7, SP2, IL17RD, YY2, ZSWIM2, CDC42EP3, GPD2, UROD, TMT1B, COA1, CERS2, KLF15, ADAM23, RNMT, TMED5, SLC44A1, ASMTL, PDLIM1, UROS, B2M, PMP22, ALMS1, CCDC50, CACFD1, CKAP4, YWHAE, LRFN5, PFDN4, INSIG1, HS6ST3, HLA-E, RPL4, PANK2, IL20RB, PSMB1, LPCAT3, FOSB, MKRN1, SPAG5, CCHCR1, ATP5MF, ACOT8, IFTAP, MPC2, TRAM1, ACSS2, PERP, DNMT1, GBF1, MAB21L1, RSPRY1, CRACD, NAPEPLD, BRCC3, PWWP3B, TAF5L, CENPL, S100A4, IL17D, RFX2, APOBEC3B, UTRN, KIF20A, FGFR3, TBC1D12, ABCB6, TXNRD1, SSBP4, CORO1A, MCM10, TSR1, NOMO3, ATP5MC3, TIAM1, PLK2, MORC4, EXD2, ZMYM3, EPHA7, LY6E, PLOD1, PTGFRN, HIRIP3, KLF13, IDNK, XK, STAT4, CCNB1, SLC25A53, NTAN1, GALNT4, CRABP1, CFL1, OGFRL1, NFKBIA, PTP4A1, SNX16, STAU2, TMEM128, NFATC1, EML4, CFLAR, NIBAN1, TCP1, EPHA3, POLR3H, ZNF691, CYP2E1, COPB2, PKP4, UQCRQ, COL1A2, VCP, ELOVL4, NUDT6, MTRF1, CHMP2B, TAF4B, MSANTD4, SSH1, HOXD10, XRCC5, STYK1, TRAPPC1, PKP2, SLC39A6, FOXK2, NDUFB8, CCDC80, MORN4, LZIC, AOPEP, ACVR2A, ARHGEF6, AP1G1, FAM219B, MT1H, TFAM, NQO1, SUN1, RPL23, NRIP1, SRSF11, MEOX2, AGK, SNRNP25, SNRNP27, EOLA2, CFHR1, NUPR1, PACRGL, PBK, ANXA6, RPL26, RTTN, APOE, UST, DDX51, LRRC59, POP1, SOD1, HIVEP3, ANTXR1, MT2A, FTL, MT1X, SPMIP4, HNRNPL, SLC1A4, ANKRD22, SDHB, TDO2, GADD45B, HMGB1, NICN1, RP2, BIRC5, UQCRC1, FASN, FADS3, LRIG3, OLFM3, TCEAL3, DSC2, CSTF3, ZNF275, PTGS2, TAX1BP3, LYRM4, PDHX, DNMT3B, ZNF423, BCL6, ZNF33B, BEND4, RGS10, ARHGAP29, MOSMO, RNF128, GSTP1, KIFAP3, METTL4, APEH, DLG5, FAM50A, PPHLN1, RCOR3, CLGN, ACO2, EGR2, ODAM, FAM193A, PRDX1, KDELR2, EXO1, FOSL1, PSMC4, POFUT4, CYP51A1, PSMC6, LRRIQ3, ATN1, PPT2, ZNF260, HDDC3, ISYNA1, C1QBP, SPCS2, PSMA1, HMGCR, CNNM2, KISS1R, LGALS3BP, UHRF1, HP1BP3, TMEM97, ADGRL4, SPX, UGDH, GPN3, MME, ZC3H10, BCL11A, BCL2L13, DUT, NAA10, CALCOCO2, ECT2, GALNT13, SPATA6, NFS1, CTBS, CHID1, CLCC1, H2BC21, CASP1, ZBTB49, CPT2, HPGD, IL11RA, HNRNPR, NLRP1, ING3, ZNF92, CTSV, SERPINA3, TLK2, REEP5, JUND, HBEGF, ATP6AP1, DSG2, TMEM260, CGGBP1, IDH2, CRABP2, DPH6, IFT70A, ALDOA, CDKN2B, RBCK1, CDH2, CALM3, TLE1, EIF1, HSD17B4, NUP205, TNFSF12-TNFSF13, ZNF613, MRPL39, THOC3, TULP4, ME1, FIRRM, H2AJ, HAPLN1, IDI2, COMMD4, PLAC1, ALS2, ZNF365, NDUFS3, TRPC1, MDFIC, CNOT4, STIL, ACTN1, TRIM68, ZNF287, BAIAP2L1, ATP5PF, FSTL5, PRMT6, NR0B1, PRKD1, SAP30, ACAA2, PHLDA1, LAP3, BLOC1S4, TMEM140, FRMD3, LDAF1, LNX1, RPL32, GRK3, ARHGEF2, SERPINE2, NOMO1, ZMYND12, CLPX, HSP90AA1, MPP2, SH3YL1, BOLA3, POLA2, LOXL1, LLPH, SIX1, TBL1XR1, ZSCAN18, CEP55, MYBL2, ZNF267, PIK3R1, SQLE, RBM14, XBP1, LRRC8C, PRSS16, CRACR2B, PARD3, SQOR, MRFAP1, GSR, SINHCAF, EPSTI1, RICTOR, LPIN1, DNM3, AKIRIN2, CD320, HGF, ATP5MC2, NRG1, GKAP1, NSF, ZNF655, DIAPH2, FUCA1, UBE2G1, IGF2R, TAGLN, DONSON, SNAI2, DCBLD2, MUC3B, PATJ, SLC38A4, PTX3, CENPW, H3C10, FAM110C, PRKCI, PTPRR, FRAS1, COL4A1, CDS1, C1S, TM4SF1, SMOX, SMPD1, CSRP2, POLR2L, TOM1L1, PSMA4, SPG11, URI1, RAB31, NKX3-1, SLC41A3, RSL24D1, SGSM3, PPP2R1B, SALL1, S100A2, MYLIP, RGMA, BOLA2, CHKB, NR3C1, ASAP2, INAVA, CSTA, MRPL16, ZNF322, AQP3, SORL1, HEBP1, RNASEH1, KCNJ2, UTP23, PDCD6IP, ACAT2, ZNF605, FJX1, ARHGAP24, MAPKAPK2, ETFA, GCDH, HNRNPA3, LATS2, COL6A2, EVA1B, LIMD1, TENT5A, RFC2, ODAD4, DMAC1, BCLAF1, SYNJ1, CPEB4, C6orf89, PBXIP1, TUBB, SEC24A, MAGED2, POLE2, CSPG5, DHRS7, CHEK1, MXD4, CHML, CPEB1, MRPL28, MRPL4, SLIT2, ANTXR2, DUSP1, RBFOX2, MTBP, COQ2, FAM149B1, PGM1, RFC1, PPP1R36, DSTN, LRRCC1, CDKN2C, JADE2, AKR7A2, ANAPC16, CNP, CCDC181, NDUFV1, IL10RB, EMC1, FAM107B, RNF144B, CEP57L1, ASPHD2, AGFG1, SCN2B, PARPBP, PLAA, FAM199X, VOPP1, GP1BA, EHBP1L1, SHTN1, PSME2, ZNF585A, SMARCA4, ACSM3, NEXN, KRT10, ANKRD46, RTL10, ZBED8L, MSMO1, CEBPG, MCM8, ZC2HC1A, ITGB1BP1, HTATIP2, MCM4, DBP, SKP2, CDO1, ZNF74, CALML4, MPP1, ZNF319, IKBKG, ABCC4, EPC1, PRKCSH, IDS, MLST8, GPATCH11, RRP1B, CUL5, EMP1, DKC1, LIN52, RBL2, ING1, PLSCR1, SLC27A6, CENPN, FANCF, RAD51B, ZWINT, KERA, TBC1D1, TMEM171, SLIRP, ORC6, MLLT11, TUBA1B, MAEA, FUNDC2, GBP1, HOXB4, MCUR1, FANCD2, GLA, TMEM35A, C5AR1, LAGE3, ZNF347, PAPOLA, PLPP6, DHDDS, TPM3, ECHS1, FZD8, CNNM1, TXNDC17, TMTC4, NETO2, ANKRD17, PNMA2, TTC39C, CTNNAL1, PLEKHG1, RPLP0, NOP14, CAB39L, SNRPA, ACAD8, TIMELESS, CCNL1, DEPDC1B, QRSL1, PSMB9, LARS1, DNAJB4, DCAF16, ATP6V1E2, ACO1, BCCIP, LCORL, LCA5, PCDHB16, CAV1, RNF170, BOD1L1, SPC25, ABCB10, MICB, FGFR1, TMEM237, CLTB, ALKBH6, MTM1, DBNDD2, TBC1D14, LRRN3, CACYBP, CKMT1A, PRKDC, NHSL1, RACGAP1, ATP11C, HOXD11, CKMT2, RALGPS2, NDUFS6, CCNF, IFT74, SIRT2, ACKR3, ITPR2, ACTR3, HAT1, MPPE1, PAM, NFX1, CKLF, PDE5A, CPAP, COL3A1, SDHC, ANKH, WWTR1, RPL12, WDHD1, TMCC1, DOK4, SOX9, PSMD11, RPL37, LIPF, PIGL, TRMT13, PPM1H, COQ3, GABPB2, PPIG, H1-10, CORO1C, HEMK2, NDUFS1, TXNDC16, SRSF10, POLR3E, GALNT2, CAPZA1, E2F1, SKA1, ALDH9A1, LZTFL1, ERO1A, PSMB2, CYBRD1, VEGFA, CD55, TPM4, MRAP2, CTBP1, PTCRA, WDSUB1, MCF2, MTF2, SKIL, PITRM1, FGF18, HMCN1, POFUT3, ROBO3, C6orf62, EIF1B, PTEN, PCDH10, PIK3AP1, MAN1B1, SCAF11, NELFA, PSMD1, LIMA1, VIRMA, BNIP3, HARS1, YES1, GINS2, TBC1D22A, EEF1E1, CNTNAP3B, C2orf15, PLSCR4, MAP1LC3A, SYNGR3, TAF9B, TMTC2, DRAM2, DTL, CD99, PPP4C, ID4, WTAP, BUB1B, CHDH, ANXA7, SLC2A3, COX6B1, CNTNAP3, TBC1D5, PDS5A, TIMM17A, GUK1, PKM, ERG28, IMMT, PFN1, LMOD1, ENOSF1, KPNA1, METTL25B, FBXL5, RNASET2, PHC2, GSN, HDAC8, ACACA, LRRC8B, IL33, F2RL2, JAM2, CTSO, EEIG2, WASHC3, RPS27A, CCDC47, STAT3, PLP2, UBR7, ZNF804A, CADPS2, ZNF84, GDI1, PIK3C3, PABIR2, MED28, MT1G, LIPG, PIR, APH1B, ATF3, FBP2, RCAN1, PAX9, SGK1, AS3MT, LDB1, OSBPL10, SORCS2, MTIF3, RBM8A, LUC7L, MCOLN3, ZPLD1, ANK2, HPS5, PCGF5, BCL10, H2BC5, WLS, OSTF1, LRRFIP2, TRIM7, BUD23, RAB27A, SYNGR2, GPI, LOX, RAD50, SLC6A8, TMEM106B, ZBTB44, GRB10, NDUFB3, GALE, AIFM1, HSD17B10, PSD3, SPC24, ARRDC4, HCFC2, LRRFIP1, ZNF75D, CD74, ARL10, TLE4, CBX7, CTSH, PHTF2, TTN, EIF2B3, CASP6, PHF6, GRK5, GSS, KLRG1, SOX8, POLR1D, CCNA2, TES, TNS1, HNRNPD, EPS15L1, MCM7, STX5, ANXA4, HERC6, LONP2, SOD2, SPP1, EMC7, CYB5R3, GTPBP4, CENPE, HSDL2, RRM2, THADA, MDH1B, PCGF2, CMAS, HTATSF1, DNASE1L1, PGK1, FBXL4, USP46, PLA2G4A, INA, TMEM129, APOO, FBN2, AHI1, S1PR5, DYNLL1, ANXA1, EN1, CABLES1, ADAP1, ITGB5, SAMD4A, GPALPP1, FOS, E2F5, MMP3, RPS11, IGSF3, CHURC1, CYP39A1, CFD, NDNF, GLIS2, HUWE1, B4GALT6, CREM, TYRP1, PPARG, DSCC1, BTG2, CRIM1, GSDME, BICD1, COTL1, GPAA1, LPCAT1, DMRT3, JAG1, TGFBR2, AJUBA, NCOA3, LDLR, PACSIN2, GTF3C3, TGFA, FBXL17, NDUFB6, CITED1, FOXC1, PRADC1
